Gene lists read by software from the paper's tables and supplementary files (Rummagene). Names were converted to human gene symbols, whatever the organism studied; row order is not kept.

Genes (32): A1CF, AASS, ABCC2, AGXT2, ALDH8A1, AQP11, B3GALNT1, CLDN2, CLYBL, CTH, DPYD, F13B, FMO2, FUT9, GLYAT, HMCN1, IGFBP1, KYNU, LACTB2, LRRC19, MGAM, MOGAT1, NOX4, PHYHIPL, PIK3C2G, PMP22, PRODH2, PXMP4, RHOD, RNF128, SLC16A9, TMIGD1
Column: Table_5.xlsx-MEGENA_Modules-Glom-Unnamed_32
Caption: gene overlap with curated gene signatures as well as gene ontology (GO) terms ( **Supplementary Table 5**)  Click here for additional data file

Genes (32): ABHD3, ACADM, ALDH1L1, AQP1, AS3MT, CDC50B, CDHR5, CRYL1, CYP4B1, DAO, DGAT2, FOLR1, GLDC, GPD1, GRB7, KCNJ15, MGST3, MSRA, NDRG1, NR1H4, P2RY2, PIPOX, PRSS8, SLC16A14, SLC6A13, SLC6A19, TCN2, TKFC, TMEM106B, TMEM174, WNK4, XYLB
Column: Table_5.xlsx-MEGENA_Modules-Glom-Unnamed_33
Caption: gene overlap with curated gene signatures as well as gene ontology (GO) terms ( **Supplementary Table 5**)  Click here for additional data file

Genes (42): ALCAM, ANXA9, ARRDC3, ATP1B1, ATP6V0A4, ATP6V0D2, ATP6V1B1, BRCA2, CALB1, CAPNS2, CASR, CCN4, CDH16, CDKL1, CLCNKB, CLDN16, CROT, CXCR6, EFHD1, FABP3, HSD11B2, KLHL3, KNG1, LDHB, MYOM1, NADK2, OXGR1, PKHD1, PPARGC1A, PPP1R1A, PSD3, RHCG, SCNN1A, SCNN1G, SGK2, SLC12A1, SLC26A4, SOSTDC1, THBS2, TMED6, TMEM72, WDR72
Column: Table_5.xlsx-MEGENA_Modules-Glom-Unnamed_34
Caption: gene overlap with curated gene signatures as well as gene ontology (GO) terms ( **Supplementary Table 5**)  Click here for additional data file

Genes (40): ANGPTL4, ANXA1, ANXA3, BTNL9, C2, CADM1, CCL17, CLDN8, CRIP1, CYP1B1, DCLK1, EXT1, GALNT14, GLOD5, JAML, KL, KLF6, LCN2, LSP1, MPPED2, NRG1, OGFRL1, PDK4, PLOD2, POLR2H, PRSS23, RAB7B, SERPINE1, SGPP2, SLC18A1, SLC34A3, SLC5A2, SLC7A1, SLC9A2, SRD5A1, TATDN2, TES, TMEM102, TNC, XKR4
Column: Table_5.xlsx-MEGENA_Modules-Glom-Unnamed_35
Caption: gene overlap with curated gene signatures as well as gene ontology (GO) terms ( **Supplementary Table 5**)  Click here for additional data file

Genes (20): ADGRL2, ASS1, ATP1A2, CHORDC1, COX7A1, ENPP2, EPB41L3, GATA6, LRRK2, MED17, PDGFRL, PLSCR1, SLC13A3, SLC22A8, SLC51A, SRPX2, TCF23, TDRKH, TIGD5, WSB1
Column: Table_5.xlsx-MEGENA_Modules-Glom-Unnamed_36
Caption: gene overlap with curated gene signatures as well as gene ontology (GO) terms ( **Supplementary Table 5**)  Click here for additional data file

Genes (27): ARRDC2, BRAP, CAB39L, CDC50A, CUZD1, DECR1, DMXL1, FAR1, FASTKD2, FLNB, FUCA2, GGH, HDAC2, ING3, MT-ND3, MT-ND4, NEURL1B, PPP6C, RBM25, RIDA, RIF1, SAR1B, SYAP1, TLE3, UBE3A, UBP1, UQCRC2
Column: Table_5.xlsx-MEGENA_Modules-Glom-Unnamed_37
Caption: gene overlap with curated gene signatures as well as gene ontology (GO) terms ( **Supplementary Table 5**)  Click here for additional data file

Genes (100): ABCD2, ACHE, ACKR3, ADAM10, ANPEP, AOAH, ARG2, ARHGAP11A, ARMCX4, ASPM, ATAD2, AURKB, BRIP1, BUB1, BUB1B, CDCA2, CDK1, CDKN3, CENPE, CENPF, CENPI, CENPM, CENPW, CEP55, CHEK2, CIT, CKAP2, CKAP2L, CLSPN, CYP27A1, DEPDC1, DLGAP1, DLGAP5, E2F8, ESCO2, F7, FGA, FIGNL1, GABRA4, GAS2L3, GDF10, GSTA4, H2AC15, H2BC1, H2BC11, H2BC13, H2BC14, H2BC15, H2BC3, HELLS, HMGB2, HMMR, HNF1B, HS3ST3B1, INCENP, KIF11, KIF15, KIF18A, KIF20B, KIF23, KIF2C, KNL1, KNTC1, MAD2L1, MIS18BP1, MSH6, MUC1, NCAPD2, NCAPG, NCAPG2, NEIL3, NPY, NSL1, NUF2, NUSAP1, OIP5, OLR1, PCP4L1, PLA2G7, PLK4, PLOD1, PPM1N, PRC1, PRKN, RACGAP1, RAD51, RFC4, SERPINH1, SHCBP1, SLC35G1, SMC2, SMC4, STIL, TOP2A, TTK, UBE2T, WDHD1, ZDHHC13, ZFP2, ZWILCH
Column: Table_5.xlsx-MEGENA_Modules-Glom-Unnamed_38
Caption: gene overlap with curated gene signatures as well as gene ontology (GO) terms ( **Supplementary Table 5**)  Click here for additional data file

Genes (94): ADGRL4, ADH1A, ANKRD46, ANLN, AURKA, BIRC5, BMP7, CCNB1, CCNB2, CCNE2, CCR1, CDC20, CDC45, CDC6, CDCA8, CDKL5, CDKN2D, CENPK, CENPP, CHEK1, CKS1B, CLMN, COTL1, CYP39A1, DBF4, DDO, DGKG, DIAPH3, DPEP3, DTL, DUSP9, E2F7, ECT2, EFEMP1, EPCAM, FBXO5, FDPS, FOXM1, GMNN, GPNMB, GRM7, GSTT2, H3C6, HINT2, IQGAP3, ITPRID2, KIF18B, KIF20A, KIF22, KIF4A, KNSTRN, LIG1, LRIT2, MASTL, MCM2, MCM5, MED11, MEST, MKI67, NCAPH, NDC80, NME3, NR3C2, OLFML1, PARPBP, PBK, PLA2R1, PLK1, PLPPR5, POLE, PRIM2, PRR11, RRM2, SACK1D, SFRP2, SGO1, SKA1, SKA3, SPC24, SPON1, STMN1, TACC3, TMEM213, TMEM45B, TNFAIP2, TNS3, TOPBP1, TPX2, TRIP13, TRPM6, TTC8, UBE2C, UHRF1, ULBP1
Column: Table_5.xlsx-MEGENA_Modules-Glom-Unnamed_39
Caption: gene overlap with curated gene signatures as well as gene ontology (GO) terms ( **Supplementary Table 5**)  Click here for additional data file

Genes (75): ADAMTSL5, AFF1, AMIGO2, APLNR, BMP6, BSPRY, CACNA2D1, CCND2, CD151, CD226, CD96, CDO1, CLDN7, CORO2A, CPE, CRISPLD2, CSRP2, CUEDC1, DTX3, ESYT2, FGFR1, FKBP14, FOLR2, FOXO3, FOXQ1, FRMD3, GAB2, GCLC, GNPDA1, GPC6, GSN, H2AP, H4C9, HECTD2, HOXD10, IER5, ITGA7, KANK4, KLHDC8A, KLRD1, LAMB2, LAPTM4B, MAL, METRNL, MMP15, MXD4, MYO1B, NBL1, NKG7, OCIAD2, P4HA2, PAN2, PDE3A, PER1, PI16, PINK1, PRELID2, PTPRB, RRAS2, RSAD2, RTN4IP1, SCN3A, SFSWAP, SLC19A2, SORBS1, SPSB1, ST6GALNAC2, TEAD2, TMEM26, TSPAN1, TSPAN7, TXNRD3, USP2, USP53, ZHX3
Column: Table_5.xlsx-MEGENA_Modules-Glom-Unnamed_40
Caption: gene overlap with curated gene signatures as well as gene ontology (GO) terms ( **Supplementary Table 5**)  Click here for additional data file

Genes (66): ACSM5, ACTN1, ADAMTS2, AFM, AKAP12, ALB, CDH11, CDK6, COL12A1, COL1A1, COL1A2, COL4A1, COL4A2, CRLF1, CYP2E1, DAP, DDC, DHTKD1, DNASE1, F3, FAT4, FBN1, FN1, GDF6, GPR39, GPRC5A, GPX6, HPD, LAMA2, LBH, MMP10, MMP2, MMUT, MYL12B, NAT8, NOVA1, NPBWR1, NSMCE2, OLFML2B, P3H4, PDGFA, PDZK1IP1, PIGR, PTGFRN, PTPRQ, PVALB, RALGAPA1, RPA1, RRM1, SHISA4, SLC35F6, SLC39A6, SLC6A4, SYT12, TAFA1, TAGLN, TGFB1I1, TGFB3, TIMP1, TMEM260, TMTC2, TNFSF13B, TPM1, TPM2, VIM, YBX3
Column: Table_5.xlsx-MEGENA_Modules-Glom-Unnamed_41
Caption: gene overlap with curated gene signatures as well as gene ontology (GO) terms ( **Supplementary Table 5**)  Click here for additional data file

Genes (66): ACKR2, AFG2B, AGAP1, ARHGAP31, B3GALT2, CARMIL1, CDC42EP4, CDKN1A, CEP170B, CHML, CHMP7, CLIP1, CSRNP1, DDIT4, ELL, ELN, ENTPD1, ENTREP1, FADS2, FAT1, FKBP5, FLRT3, GLUL, HHIPL1, HIPK1, INF2, ITGB3, KLF13, MAP3K6, MARK4, MCF2L, MFSD2A, MIMS1, MLXIP, NQO2, P2RY1, PBX1, PDE2A, PIM3, PLCD3, PLPP2, POLN, RASD1, RNF169, ROM1, SCD, SDHAF3, SEMA7A, SGTB, SIDT2, SLC6A6, SMAD6, SORBS3, STIM1, SUN2, TAAR5, TASOR2, TMOD2, TRARG1, TSC22D3, VPS11, WEE1, XDH, ZBTB16, ZFYVE1, ZXDB
Column: Table_5.xlsx-MEGENA_Modules-Glom-Unnamed_42
Caption: gene overlap with curated gene signatures as well as gene ontology (GO) terms ( **Supplementary Table 5**)  Click here for additional data file

Genes (32): AR, AVPR1A, BHLHE41, BMAL1, CIART, CPEB1, CRISPLD1, CRY2, CYS1, DBP, FAM76A, GNAT1, GSTT1, HLF, HOXB5, IFNGR1, IL6R, KCTD2, LEO1, MEIOB, NR1D1, NR1D2, NREP, PER2, PER3, PI15, RAB3D, TEF, TMEM71, TSPAN4, VSTM4, ZIK1
Column: Table_5.xlsx-MEGENA_Modules-Glom-Unnamed_43
Caption: gene overlap with curated gene signatures as well as gene ontology (GO) terms ( **Supplementary Table 5**)  Click here for additional data file

Genes (77): ADAMTS8, ADGRG2, ALDH1A1, ANXA8, APLP1, ARHGAP20, ASTN1, CAPN2, CCBE1, CD109, CDH2, CDH6, CFTR, CLDN1, CLDN3, CLDN4, CMTM8, CNN1, CRIM1, CYP26B1, DES, E2F3, ECM1, EDIL3, EPHA2, FAM180A, FBLN2, FLNC, FREM1, FST, GLI1, GXYLT2, ICAM2, IGFBP2, IGFBP6, ITGA2, KLK8, KRT18, KRT8, LAMC2, LYPD6, MAP1B, MID1, MMP7, MYOF, NES, P4HA1, PAX8, PDXP, PHGDH, PKDREJ, PLCB1, PLEKHG1, PRKCQ, PTGIS, RGL1, RTP3, SBSN, SERINC2, SERPINF1, SHROOM3, SLC17A9, SLC24A3, SLIT3, SNAPIN, SORCS2, SOX9, SRGAP3, ST8SIA2, STEAP1, SYNC, TACSTD2, TIMP2, TMEM171, TTLL1, WFDC2, ZSCAN25
Column: Table_5.xlsx-MEGENA_Modules-Glom-Unnamed_44
Caption: gene overlap with curated gene signatures as well as gene ontology (GO) terms ( **Supplementary Table 5**)  Click here for additional data file

Genes (50): AHNAK, AMPD3, ANGPTL7, ARC, ARHGEF25, AXL, B4GALT1, CD248, CEBPD, DUSP1, DUSP6, F8, FIBIN, GREM1, HMGN5, IL1R2, IL34, KCNJ12, KLHL30, LDLRAD4, LOXL1, LRRK1, LTF, MARK1, MICAL2, MS4A2, NCS1, NIPAL1, PAMR1, PCDH19, PCP4, PLA1A, PLCB4, PTN, PTRH1, PYGM, S100A11, S100A7A, SEMA4B, SLC10A6, SLC43A3, SLC7A5, TFB1M, TMEM200B, TMEM63C, TNFRSF12A, TUSC1, VEGFD, VOPP1, ZFAND2A
Column: Table_5.xlsx-MEGENA_Modules-Glom-Unnamed_45
Caption: gene overlap with curated gene signatures as well as gene ontology (GO) terms ( **Supplementary Table 5**)  Click here for additional data file

Genes (115): ADARB1, ADGRA2, AGAP3, AGER, AOX1, ARHGAP18, BAIAP2, BMP2, BSG, CACNG7, CAMK2N1, CARHSP1, CCNJL, CCNYL1, CERCAM, CERK, CPT1C, CXCL13, CYB5R1, DARS1, DNM1, DNM3, DUSP18, EPHA6, ERCC1, EXOC6, FAM174B, FARP1, FEZ2, FKRP, FSTL3, FYN, GATA2, GIPC3, GNAO1, GPBP1, GPR173, GTF2I, HOXA10, HOXA11, HRCT1, HSPB1, HSPB2, IFT43, IGFBP3, INTS6, IRS2, ITGA6, ITIH5, ITPRIP, JADE2, KALRN, KLHL29, LAYN, LDB1, LIMD1, LONRF3, LRRC75B, LTBP3, MANBAL, MED13L, MNT, MRTFB, MXRA7, NANOS3, NPL, NTRK3, P2RX5, PCED1B, PDZD2, PEAR1, PHKG2, PLCL1, PLEKHG3, PLEKHH3, PLXNA2, PMEPA1, PNKD, PNPLA6, PPP1R15A, PRKCG, PRRG4, PSEN2, PSMB11, PTGS1, R3HDM4, RAB3IL1, RAD18, RASGRP3, RBPMS, RCAN3, RMND5B, RNF41, SAMD4A, SCARF2, SFRP1, SLC35E4, SLC37A1, SLFN12, SMAD7, SMOC1, SORCS1, ST8SIA4, ST8SIA6, SUCLA2, TACC1, TGFB2, TLE1, TPGS1, TRIP6, ULK1, VAV2, ZC3H7B, ZCCHC14, ZDHHC1
Column: Table_5.xlsx-MEGENA_Modules-Glom-Unnamed_46
Caption: gene overlap with curated gene signatures as well as gene ontology (GO) terms ( **Supplementary Table 5**)  Click here for additional data file

Genes (87): AAGAB, ABCA7, ABCA9, ACYP1, ADGRE5, ARF4, BAG3, BMP1, BMP3, BPHL, C7, CALCA, CARNMT1, CCL28, CD33, CDH13, CENPT, CNN3, COQ10B, CPT1A, DAPL1, DCLRE1B, DOCK8, EIF6, ERN1, F2R, FOSL2, FUCA1, GALNT4, GCSH, GEM, GNAI1, GNS, GPRC5B, HEG1, IKZF2, IL4R, ITGA5, ITPRIPL2, JDP2, KBTBD7, KCNAB3, KLF3, KLF4, LMNA, LOX, LRP1, LRRC32, LRRC3B, LTBP1, LYRM4, METTL4, MTHFD1L, NDST1, NOS3, ODF2, P2RX4, P2RX7, PCDH12, PDLIM7, PFKFB3, PKN3, PLCD1, PLCG1, PLEC, PLEKHG2, PLP2, QSOX1, REEP4, RNF125, RNF144B, RPL36, S100A3, SDC1, SFXN3, SLC20A1, SLC38A2, SLC66A3, SPTSSA, SVIL, TAMALIN, THAP2, THBD, UCP2, USP11, VAT1, ZMAT1
Column: Table_5.xlsx-MEGENA_Modules-Glom-Unnamed_47
Caption: gene overlap with curated gene signatures as well as gene ontology (GO) terms ( **Supplementary Table 5**)  Click here for additional data file

Genes (27): ANXA11, BTLA, CCN2, CD36, CLEC9A, CSPG4, CTDSP2, FGD4, GALNT18, H6PD, KIFC3, LAMA5, MAF1, MIDN, NCDN, NOTCH3, PKD1, PLXNA1, PRKCA, QPCTL, RERG, RGS5, SGK3, SLC25A28, SMURF1, TEAD3, XCR1
Column: Table_5.xlsx-MEGENA_Modules-Glom-Unnamed_48
Caption: gene overlap with curated gene signatures as well as gene ontology (GO) terms ( **Supplementary Table 5**)  Click here for additional data file

Genes (26): ATG14, BCKDHA, CAPN5, CDR2, CLEC1A, DENND3, DHH, FAM107A, FAM117B, FAS, FGFR3, HYAL1, INPP5K, INSR, KLF2, LAMA3, LNX2, LPIN1, MERTK, NAMPT, NOP58, SGK1, SHROOM4, SULT1A1, TESK2, TNRC6A
Column: Table_5.xlsx-MEGENA_Modules-Glom-Unnamed_49
Caption: gene overlap with curated gene signatures as well as gene ontology (GO) terms ( **Supplementary Table 5**)  Click here for additional data file

Genes (31): A3GALT2, CHFR, DZIP3, FBXO40, GALNT15, H2AB2, HERC6, IFI44, IFIT1, KCNJ10, MYOCD, NQO1, NSG1, OSTC, PABPC1L, PERP, PPP1R1C, PTGR3, RAB1B, RNF152, SENP8, SLC23A3, SPHK1, SPRY2, TBC1D5, TEX35, TFPI, TIMP4, TNNT2, TRIM9, TTLL7
Column: Table_5.xlsx-MEGENA_Modules-Glom-Unnamed_50
Caption: gene overlap with curated gene signatures as well as gene ontology (GO) terms ( **Supplementary Table 5**)  Click here for additional data file

Genes (26): AKIP1, ANGPT2, BMP4, CHST15, CP, CPNE4, CPNE7, DKK2, DMD, DYNC2LI1, ELMOD1, ISLR, LHFPL6, NRXN3, OSMR, PCDH7, PLVAP, PSMG2, ROR1, SERPINE2, SETBP1, SLCO3A1, STK38L, TOX, TSPYL1, ZSWIM7
Column: Table_5.xlsx-MEGENA_Modules-Glom-Unnamed_51
Caption: gene overlap with curated gene signatures as well as gene ontology (GO) terms ( **Supplementary Table 5**)  Click here for additional data file

Genes (46): ABCA6, ACER2, ASCC3, BMPER, CACYBP, CALR, CD46, CIRBP, CORO6, CYP26A1, DMTF1, DNAJA1, FBXO32, FRAT2, FUBP1, GPR157, GRK4, HNRNPA3, HSP90B1, HSPA5, HSPH1, IFFO1, INAFM1, INTS3, LMBR1L, LRIF1, MAGT1, MR1, MSS51, MYRIP, OCIAD1, PDIA3, PDIA4, PHYHD1, PIK3IP1, PPP1R3A, PRDM1, RNASE12, SERPINB9, SLC38A11, SLCO1C1, TBX6, THAP3, UBE2N, UVSSA, ZC3H6
Column: Table_5.xlsx-MEGENA_Modules-Glom-Unnamed_52
Caption: gene overlap with curated gene signatures as well as gene ontology (GO) terms ( **Supplementary Table 5**)  Click here for additional data file

Genes (22): AMIGO3, CFDP1, CHAC2, CNIH2, DEPDC7, EEF1AKMT1, ELOC, ENY2, FAM174A, GNG5, HCAR2, HPRT1, PSMA1, RDH14, RPL22L1, SRI, SSB, TLR3, TMEM209, TMEM258, UCHL3, ZUP1
Column: Table_5.xlsx-MEGENA_Modules-Glom-Unnamed_53
Caption: gene overlap with curated gene signatures as well as gene ontology (GO) terms ( **Supplementary Table 5**)  Click here for additional data file

Genes (30): ACTL7A, CD300LG, CUTA, DDIT3, DOLK, DPM2, FBRSL1, FIS1, HMGN3, HSBP1, ID3, IMP4, KCNE5, MIF, MRPL11, MRPL58, NDUFA11, NDUFB7, PCDHB6, PDE10A, POLR2F, PSMB6, RNF141, S100A13, SIX2, SNCG, SRA1, TIMM17A, VPS25, ZCCHC3
Column: Table_5.xlsx-MEGENA_Modules-Glom-Unnamed_54
Caption: gene overlap with curated gene signatures as well as gene ontology (GO) terms ( **Supplementary Table 5**)  Click here for additional data file

Genes (26): ATG5, CHCHD1, CMC1, DCDC2, EID1, ELOB, ERH, FAM156A, HACD4, LRRC26, MAGOHB, NSMCE1, PRDX4, PSMA2, PSMB1, RNF223, RPS25, RPS27L, RPS4X, SEC11C, SF3B6, SNRPF, TAF1B, TMEM256, TRIM44, UQCC2
Column: Table_5.xlsx-MEGENA_Modules-Glom-Unnamed_55
Caption: gene overlap with curated gene signatures as well as gene ontology (GO) terms ( **Supplementary Table 5**)  Click here for additional data file

Genes (23): APLP2, DCUN1D5, ESF1, FCF1, LPAR6, LY6K, MED30, MIX23, MRPS18C, PIN4, RASSF8, RPF2, SAMD9L, SDHAF4, SHANK3, SNRPG, SREK1IP1, TBCA, TCEAL9, TIMM10, TLR7, VRK1, ZNG1A
Column: Table_5.xlsx-MEGENA_Modules-Glom-Unnamed_56
Caption: gene overlap with curated gene signatures as well as gene ontology (GO) terms ( **Supplementary Table 5**)  Click here for additional data file

Genes (52): ADO, APIP, ARL6IP1, ATP6V1E1, BLOC1S4, CCDC66, CCDC90B, CETN3, CHM, CMTM7, CNPY2, COA6, COX11, COX6B1, CSNK2A2IP, DNAJC15, DPH6, DRC8, EIF1B, GPR33, GTF3C6, GTPBP8, HIF1AN, JKAMP, KGD4, LYRM2, MAGOH, MED31, MICOS10, MRPL17, MRPS28, NDUFA1, NDUFC1, NOL7, NUDT7, NUP35, PCSK2, PDCD10, POLE4, POLR2K, SELENOK, SLAIN2, SNX16, SPACA4, SUGT1, SWI5, TIMM8B, TMCO1, TMEM126A, TMEM179B, TOMM7, VTI1B
Column: Table_5.xlsx-MEGENA_Modules-Glom-Unnamed_57
Caption: gene overlap with curated gene signatures as well as gene ontology (GO) terms ( **Supplementary Table 5**)  Click here for additional data file

Genes (43): ATP5MK, BAHD1, CCNH, CHCHD3, COX7A2, COX7B, COXFA4, CYCS, CYTH1, DHFR, DNAJC19, EPHA3, ETFA, FAM110D, FGFBP1, FUNDC2, HIKESHI, HNRNPC, HSPE1, IFT20, JRKL, KLHDC3, LSM3, MBD1, MCTS1, MED21, MOB4, NDUFC2, NDUFS4, PIGF, PKIA, PNPT1, PON3, RCVRN, RPA3, SCN7A, SLIRP, SNAPC5, SNRNP70, SNX6, SUMO1, UBE2V2, UQCRB
Column: Table_5.xlsx-MEGENA_Modules-Glom-Unnamed_58
Caption: gene overlap with curated gene signatures as well as gene ontology (GO) terms ( **Supplementary Table 5**)  Click here for additional data file

Genes (26): ALKBH7, ANAPC13, ATP5ME, CHURC1, DKKL1, ESM1, ETFB, FRK, GATC, IDH3G, KCNG3, NDUFA13, NDUFA2, NDUFAF6, NDUFB9, OLIG1, PLSCR2, POLR2G, PRMT6, S100A1, SNRNP27, TUSC3, UQCR10, UQCR11, YARS2, ZNHIT6
Column: Table_5.xlsx-MEGENA_Modules-Glom-Unnamed_59
Caption: gene overlap with curated gene signatures as well as gene ontology (GO) terms ( **Supplementary Table 5**)  Click here for additional data file

Genes (168): AAMDC, ABAT, ACO1, ACSF3, ADHFE1, AK4, ALDH5A1, AP3S1, APOA2, APOO, AQP1, ASAH2, ASPN, ATP8B1, BHMT2, BMP7, BTG3, CAT, CAVIN2, CAVIN4, CFAP119, CGREF1, CHAC2, CHCHD10, CIT, CLDN4, CLDN7, COX20, COX6A1, CPT1B, CRYL1, CYB5D2, DCLRE1C, DHFR, DIO1, DMGDH, DMP1, DNAJC6, DUSP11, DYNLL2, EPHX2, FADS1, FAM120C, FANCD2OS, FGF1, FGGY, FN3K, GABBR1, GABRB3, GATB, GCSH, GFM2, GGT6, GHR, GOT2, GPD2, GPHN, GPR137B, GPRC5B, GREB1L, GTF3A, GULP1, HADH, HIGD1A, HNMT, IGFALS, IL6R, INVS, IPCEF1, ITGA7, ITGB3BP, IVD, KHK, KSR2, LAMB2, LCN2, LCORL, LY96, MACROD1, MAL2, MAVS, MCUR1, MGAM, MIMS1, MMP13, MOCS2, MPV17L, MRPS35, MT-ND4, MYCT1, NAALADL1, NAT2, NDUFAB1, NDUFAF7, NDUFS7, NICN1, NKAPL, NOVA1, OLFM3, OSBPL6, OXNAD1, PCDH17, PCDH7, PCSK5, PDCD4, PDE9A, PGAM5, PGM2, PITPNC1, PLEKHA6, PM20D1, PPP1R12A, PRKG1, PRODH2, PRPS2, PRSS8, PXDC1, RBKS, RBPMS2, RMND1, SAMD5, SBNO2, SCP2, SCRN3, SEMA4G, SHMT2, SINHCAF, SLC10A5, SLC16A2, SLC16A9, SLC22A4, SLC28A1, SLC33A1, SLC39A5, SLC6A4, SLC9A8, SLIRP, SMS, SNX33, SORD, SQOR, STXBP5L, SUCLG1, SUFU, SUGCT, TACSTD2, TANGO2, THBD, TLCD3A, TLN2, TM6SF2, TMEM135, TMEM205, TMEM218, TMEM42, TMEM70, TMEM87B, TRAP1, TRPV5, TRPV6, TSPAN8, TST, TUBA4A, TUBB2B, UMPS, VEGFB, ZC2HC1C, ZFHX3
Column: Table_5.xlsx-MEGENA_Modules-TI-MEGENA_gen2_Modules_NZM2328_TI
Caption: gene overlap with curated gene signatures as well as gene ontology (GO) terms ( **Supplementary Table 5**)  Click here for additional data file

Genes (521): A1CF, AADAC, ABCA3, ABCA6, ABHD3, ACAA2, ACADL, ACE2, ACMSD, ACOT4, ACP5, ACVR2A, ACY3, ACYP2, ADAMTS9, ADARB1, ADD3, ADH7, ADORA1, ADTRP, AFG3L2, AGO4, AGXT2, AK2, AKR1A1, ALDOB, ALPL, AMACR, AMN1, ANGPT1, ANKS4B, ANPEP, AOAH, AP2A2, APOB, APOD, AQP6, AR, ARG2, ARHGEF37, ARL4D, ARMC12, ARRDC1, ASS1, ATG10, ATG4A, ATP6V0D2, B4GALT6, BCAM, BCKDK, BCL2L11, BDKRB2, BHLHE41, C1QBP, C1RL, C2CD2L, CAB39L, CALML4, CBLC, CBR1, CCDC141, CD300LG, CD46, CDC25B, CDH1, CDHR5, CDO1, CENATAC, CERK, CETN2, CHCHD6, CHST15, CIDEB, CISD3, CLCF1, CLCN5, CLDN10, CLDN3, CLDN8, CLIC5, CNDP2, COG6, COPZ1, COQ3, CORO6, COTL1, COX5B, CPB2, CPN1, CPOX, CRAT, CRY1, CRY2, CTDSP2, CTLA4, CUBN, CYP2S1, CYP39A1, DARS1, DBNDD2, DCAF6, DCBLD1, DCUN1D5, DDAH1, DDIT4, DECR1, DENND1A, DGKH, DHRS1, DHRS4, DHRS7B, DMRT2, DNLZ, DPEP1, EID3, EIF2AK4, ELL, ELOVL2, EMC2, ENO1, ENPP3, EPB41L3, EPCAM, EPOR, EPRS1, EPS8L3, ERLIN1, ERP44, ESRP1, ETAA1, EXOC3, F13B, FABP7, FAHD2A, FAM110C, FAM151A, FAM174A, FAM174B, FAM3D, FBP1, FBXL20, FGFR1, FLRT2, FMO1, FUCA2, FXYD6, G6PC3, GAB2, GALC, GALNT15, GAS2, GATM, GC, GCNT1, GCNT4, GDPD1, GGT1, GLB1L, GLT1D1, GLYAT, GM2A, GML, GNA14, GNPNAT1, GOLT1A, GPD1, GPR157, GPR33, GPT2, GSN, GSS, GSTA4, GSTO1, GSTP1, GSTZ1, GTF2I, GTF3C6, H2BC12, HAAO, HAO2, HAUS6, HDAC4, HDGFL3, HECA, HESX1, HEXB, HEY2, HGD, HIGD2A, HIKESHI, HOXB3, HOXB4, HOXB5, HOXC10, HSD3B2, HTRA1, HTRA4, HUS1, IDH3G, IER5, IFRD2, IFT22, IGFBP1, IGFBP3, IGFBP4, IGFBP5, ILDR2, IMP4, INF2, INPP5K, ITFG1, ITGB4, JAK2, JAM3, JMJD8, KCNH1, KCNJ10, KDR, KDSR, KIF21A, KIF3C, KLF2, KMO, L3HYPDH, LACTB2, LAMA1, LAMA5, LAP3, LDB1, LDHD, LGMN, LINGO4, LMBR1L, LMBRD2, LOX, LPAR3, LRP11, LRP2, LRP3, LRPAP1, LRRC31, LRRK2, LYPD6B, MACC1, MAGEA6, MANBA, MAOA, MAP3K15, MAP3K3, MAP3K7CL, MAPKAPK3, MARVELD1, MARVELD2, MASP1, MED21, MED29, MEP1A, METTL1, METTL15, MFGE8, MIOX, MLST8, MLX, MLXIP, MOB2, MPPED2, MRPL27, MRPL37, MRPL42, MSS51, MTCH2, MTMR4, MTTP, MTX3, MUC1, MUCL3, MYO7B, MYRF, NAALADL2, NABP1, NAXE, NBEAL1, NDUFA6, NDUFB5, NDUFS5, NDUFV3, NEURL1B, NHEJ1, NHERF1, NLGN2, NOP2, NPL, NSMCE2, NTF3, NUAK2, OCIAD2, ODC1, OFD1, OGA, OLFM4, OSBP2, P2RY2, PACS1, PAH, PAN2, PAQR9, PARK7, PAX8, PCBD2, PCCB, PCDHB12, PCTP, PECR, PEG3, PFKFB1, PFKFB3, PGAM1, PHF1, PHF7, PHPT1, PHYH, PIGQ, PIK3IP1, PIM1, PKDREJ, PKLR, PLA1A, PLAU, PLCB1, PLCD1, PLET1, PLPP2, PMPCA, PMPCB, PNO1, POF1B, POLN, POLR3K, POMT2, PPIF, PPL, PPP1R15A, PPP1R16B, PPP2R5E, PRCP, PRDX2, PRELID1, PRKAB1, PRKN, PROB1, PROC, PROM1, PRR5, PRXL2A, PTER, PTPRK, PYCR3, QTRT1, RAB11FIP1, RABAC1, RALGAPA2, RASD1, RASGEF1B, RASGRP3, RCAN2, RDH16, RETSAT, REV3L, RFC2, RGS1, RHEBL1, RHOU, RMDN2, RNF169, RRAS2, SACK1B, SAMD4A, SAP30, SCAI, SCEL, SCNN1A, SCNN1B, SCPEP1, SCUBE3, SDC1, SDR39U1, SELENOP, SELENOT, SEPSECS, SERINC2, SESN1, SETBP1, SETD7, SFR1, SH3BP4, SIAH2, SIK1, SLC12A3, SLC12A7, SLC13A3, SLC1A1, SLC22A2, SLC22A6, SLC22A8, SLC23A1, SLC25A15, SLC25A20, SLC26A4, SLC29A3, SLC2A2, SLC34A1, SLC35B3, SLC35H1, SLC37A1, SLC38A9, SLC3A2, SLC43A1, SLC44A1, SLC4A4, SLC4A9, SLC50A1, SLC51A, SLC5A1, SLC5A9, SLC6A13, SLCO4A1, SMAD2, SMG7, SMIM20, SMLR1, SNAPIN, SOCS2, SOWAHC, SOX7, SPCS2, SPINT1, SPP2, SPRR2F, SPSB1, SRR, ST14, ST8SIA6, STC1, STEAP2, STIM1, STIP1, STK16, STK39, SULF2, SULT1C2, SUSD1, SUSD2, SZRD1, TACC1, TACO1, TAF5, TAMM41, TASOR2, TBC1D15, TCN2, TEAD2, TENT4A, TERF1, TFAP2A, TFPI2, TGFB2, TKFC, TLDC2, TLE3, TMCO1, TMEM116, TMEM139, TMEM14A, TMEM150A, TMEM33, TMEM39B, TMEM71, TMPRSS2, TMT1B, TMX2, TNRC6A, TNS2, TRAPPC1, TRPC1, TRPM4, TSHR, TSPAN15, TSPAN7, TUT4, TXNDC15, TXNL4B, UBXN2B, UCK1, UEVLD, UGDH, UGT3A1, UGT3A2, UPK1A, UQCC5, UQCRC2, USH1C, USP10, USP22, USP43, VCPIP1, VEPH1, VIL1, VKORC1, VSIG10, VSIG10L, WDR72, WFS1, XRCC5, YEATS4, YIF1B, ZBTB4, ZC3H6, ZFAND5, ZFP36L2, ZFYVE1, ZNF750
Column: Table_5.xlsx-MEGENA_Modules-TI-Unnamed_1
Caption: gene overlap with curated gene signatures as well as gene ontology (GO) terms ( **Supplementary Table 5**)  Click here for additional data file

Genes (64): ADPGK, ALDH3A2, ALG14, AS3MT, ATP6V0E1, ATP6V1C1, BCAT1, BYSL, CDH16, CHDH, CLDN2, CLTRN, CPPED1, CPT2, CSMD1, DAO, DCPS, DPP4, EIF4E, ENPP6, FXYD2, GABRP, GGH, HABP2, HAUS1, HCAR2, IDH1, IDH3A, IDI1, IGSF11, IHH, KCNK5, MGST3, MMP7, NOP53, PARP6, PDIA5, PLLP, PSMB5, PTCD3, PTS, RPE, RPL7L1, RRAGA, S100A1, SDF2, SIM2, SLC1A5, SLC30A9, SLC35E3, SLC38A3, SLC4A5, SLC7A7, SOD3, SORBS1, SPC25, TIMM22, TMPRSS4, TPI1, TPP1, TREH, TRPV4, TSPAN31, UBE2N
Column: Table_5.xlsx-MEGENA_Modules-TI-Unnamed_2
Caption: gene overlap with curated gene signatures as well as gene ontology (GO) terms ( **Supplementary Table 5**)  Click here for additional data file

Genes (28): CALR, CECR2, CHORDC1, CIRBP, CYS1, DZIP3, EZH1, H2BC1, H2BC11, H2BC13, H2BC15, HSP90B1, HSPA5, INTS3, KLKB1, MAP2K7, NAIF1, NOL10, NOLC1, NPHS2, PDIA4, SAT2, SGTA, STT3A, THAP3, TOP1, UBAC2, WSB1
Column: Table_5.xlsx-MEGENA_Modules-TI-Unnamed_3
Caption: gene overlap with curated gene signatures as well as gene ontology (GO) terms ( **Supplementary Table 5**)  Click here for additional data file

Genes (128): AASS, ACAD11, ALDH6A1, ALDH7A1, ALDH8A1, ANKIB1, ARHGEF17, ARHGEF38, ASL, ATAD3A, ATP2A3, ATP5PB, ATP6V1B2, BCKDHA, BEND5, BST1, CAPG, CAPN5, CD33, CDK17, CERCAM, CHPT1, CHST11, CMBL, COL12A1, CORO2A, COX11, CPT1C, CRIP2, CRISPLD2, CSNK1E, CTTNBP2NL, CXCR4, DBT, DKK3, DLST, DOK1, EFNA4, ENTPD1, EPHX1, F13A1, FASTKD1, FKBP4, FLNB, FLVCR2, FMNL3, G6PC1, GCDH, GJB2, GXYLT2, HADHB, HAGH, HAP1, HIBADH, HNF4A, HOXB9, HPN, HSPA1A, HSPB2, IL4R, IMMT, INAFM1, ITPR3, JAM2, KCNJ15, KCNT2, KLRG2, KYNU, LIN7A, LYRM9, MATN2, MCCC1, MDH1, MINPP1, MLYCD, MMGT1, MMUT, NCOA7, NDRG3, NDUFS2, NHERF4, NIPAL2, NOX4, NPY1R, NUP37, PAMR1, PCYT2, PDE3A, PDHB, PDP2, PEAR1, PHB1, PHOSPHO1, PIANP, PIK3CG, PLA2G7, PLD2, PPT2, PTGR2, PTK2B, RAB11FIP3, RASA4, RBM46, REM1, RHOG, RNF180, SCARA3, SFXN2, SH3TC1, SHMT1, SLC25A10, SLC25A16, SLC25A42, SLC27A2, SLC37A4, SLC43A3, SLC75A1, SOX4, STK17B, STUB1, SUCLA2, TCAIM, TEX2, TIMP3, TPCN1, UTRN, XDH, ZDHHC15
Column: Table_5.xlsx-MEGENA_Modules-TI-Unnamed_4
Caption: gene overlap with curated gene signatures as well as gene ontology (GO) terms ( **Supplementary Table 5**)  Click here for additional data file

Genes (303): ABCA13, ABHD15, ABI1, ACAD8, ACAP2, ACAT1, ACER2, ACO2, ACSM1, ACSS2, ACY1, ADGRG2, ADRA2C, AFM, AGPAT1, AHNAK, AK3, AKAP12, ALDH4A1, AMPD3, AMT, ANGPTL7, ANKRD44, ANO9, ANTXR2, ANXA7, APEH, APLNR, ARHGAP18, ATP5F1C, ATP5PO, ATP6V1B1, B4GALNT3, BBS10, BNC2, BTG1, CAMKK2, CARMIL1, CAST, CBLB, CBR3, CCDC82, CCKAR, CCND1, CCNG2, CCNL1, CDS2, CEBPD, CELSR2, CHFR, CHIC2, CHRNA4, CLCN6, CLNK, CNNM2, COQ9, COX15, COX7B, COX8A, CTSL, CYLD, CYP2U1, DALRD3, DARS2, DCDC2, DCLRE1B, DCUN1D2, DDIT4L, DDO, DENND4A, DHCR7, DHRS11, DLEC1, DMTN, DNAJC12, DNAJC5, DNASE1, DPEP2, DPP7, DUSP10, EDNRB, EFCAB10, EFEMP1, EHF, EMB, EML4, EPN2, ESRRG, ETHE1, F2RL1, F3, FABP5, FADS2, FADS3, FAM124A, FAM199X, FAM222A, FAM76B, FBXO4, FGFR4, FLRT1, FLVCR1, FN3KRP, FOSL2, FUT9, FXYD4, GADD45A, GALNT11, GALNT4, GNPDA1, GRPEL2, GTF2F2, GZMB, H2BC3, HDHD2, HIVEP1, IFRD1, IMMP1L, INPP5J, INSRR, INTS10, INTS6L, IRF2BPL, KCNC2, KCNJ1, KGD4, KIF12, KL, KLF3, KLHL6, KRT7, L1CAM, L2HGDH, LAMTOR5, LETM1, LRRC20, LZTR1, MAL, MAP10, MAP3K20, MBNL2, MED13L, MID1IP1, MIER1, MLXIPL, MMACHC, MRPL15, MRPL39, MS4A4A, MT-ND3, MTFP1, MTHFD1, MTHFD1L, MTHFR, MXD4, MXRA7, MYBL1, MYLIP, MZB1, NADSYN1, NDUFA12, NDUFAF1, NFAT5, NFKBIA, NFYC, NIT1, NNT, NOA1, NOP10, NPAT, NPY, NR1I4, OAT, OXGR1, PACC1, PAPSS2, PCBD1, PDE2A, PDZD11, PDZK1, PET100, PGF, PHF10, PHF13, PHF20, PHF20L1, PLAUR, PLCB4, PLEC, PLEKHA2, POLR2K, POMT1, PPM1H, PPP1R2, PRDM4, PREX2, PRKCZ, PRLR, PROZ, PTGFRN, PTH1R, PTPN22, PYROXD2, QSOX1, RAB11FIP4, RAB3IL1, RAD18, RANBP3L, RAPGEF5, RASL11A, RASL11B, RC3H1, RCAN3, REEP4, RELL1, RERGL, REXO2, RFNG, RGL1, RHBG, RHCG, RNF125, S100G, S1PR1, SARDH, SAT1, SCARB1, SCOC, SEL1L3, SEMA4A, SERINC5, SGPP1, SHANK2, SIAH1, SLC16A12, SLC16A4, SLC16A5, SLC18A1, SLC1A2, SLC22A17, SLC25A19, SLC25A21, SLC25A34, SLC26A1, SLC34A3, SLC35E4, SLC36A1, SLC41A1, SLC44A3, SLC4A7, SLC5A2, SLC7A13, SLC7A8, SLC9A2, SMAD4, SMC5, SMIM24, SMOC1, SMPDL3A, SNX24, SORBS2, SOX17, SPATA6, SSH2, ST3GAL4, STON1, SUPV3L1, TENT2, TGFB3, TGIF1, THAP4, THSD7A, TMEM171, TMEM86B, TOPBP1, TRAFD1, TRIM24, TRIP10, TSPAN1, TXN2, TXNIP, TYMS, UBE2A, UBP1, UNC13B, UNC5C, UPP1, UQCR11, USP53, UTP14C, VEGFA, VOPP1, VWA5A, WASF2, WBP1L, WDR26, XPNPEP1, XYLB, XYLT1, YBX3, ZBTB42, ZHX2, ZYX
Column: Table_5.xlsx-MEGENA_Modules-TI-Unnamed_5
Caption: gene overlap with curated gene signatures as well as gene ontology (GO) terms ( **Supplementary Table 5**)  Click here for additional data file

Paper: PMC10016352 (part 2 of 3)
